Paper: PMC10209801
Source: Rummagene, which extracts columns of genes from supplementary tables. Genes are given as human symbols even where the study used another organism, and not in the table's order.

Column: mmc2.docx-1-Recipe
Caption: Supplementary material 2
Genes (5): F5 F3 SLC7A4 ATP5PF F2
